Paper: PMC6102856
Gene lists read by software from the paper's tables and supplementary files (Rummagene). Names were converted to human gene symbols, whatever the organism studied; row order is not kept.

Column: 12881_2018_Article_580.nxml--Genes
Caption: WES data of III:1. The results showed that III:1 carried the heterozygous mutations in DSG**2**  Potential and pathogenic genes identified by whole exome sequencing and predisposed to cardiomyopathies and arrhythmiasOBSCNALDH1A2ABCA3DSG2COL3A1SYNE1KCNE5
Genes (7): DSG2 KCNE5 SYNE1 ALDH1A2 OBSCN ABCA3 COL3A1
